Gene lists read by software from the paper's tables and supplementary files (Rummagene). Names were converted to human gene symbols, whatever the organism studied; row order is not kept.

Genes (9): APOA4, MUC4, PLIN2, C2orf81, CIDEC, PCK1, CYP4A11, CYP4A22, ANGPTL4
Column: v1.xml-Table_1-UPREGULATED

Genes (7): ADH1C, ELN, TRIM29, GFRA2, CXCL10, UNC13D, CYP7A1
Column: v1.xml-Table_1-Unnamed_2

Genes (7): KIF17, NPPB, EPHA4, INAVA, CTNND2, NPAS1, EGR1
Column: v1.xml-Table_3-UPREGULATED

Genes (8): CYP7A1, CXCL10, PEG3, HMGN5, ZNF84, FLACC1, ZNF540, SLC26A7
Column: v1.xml-Table_3-Unnamed_2

Paper: PMC5367386
